Source: Rummagene, which extracts columns of genes from supplementary tables. Genes are given as human symbols even where the study used another organism, and not in the table's order.

Genes (6): HAT1, USP7, DNMT1, HDAC1, HDAC2, PCNA
Column: 18_2019_3267_MOESM7_ESM.xls-Identification-Unnamed_0
Caption: Supplementary material 7 (XLS 871 kb)

Paper: PMC7256068
